Gene lists read by software from the paper's tables and supplementary files (Rummagene). Names were converted to human gene symbols, whatever the organism studied; row order is not kept.

Genes (6): MTCH1 MFAP3L PDE4B RBFOX1 PKP1 THBS2
Column: Table_1.DOCX-0-Anxiety_disorder-related_genes
Caption: 5 cancers including RHEBL1, PDE4B, ANKRD55, EPHB2, and GIMAP7. High expression of 146 genes (**Supplementary Table 1a**)  Click here for additional data file

Genes (5): ANK2 KATNAL2 TBR1 POGZ MECP2
Column: Table_1.DOCX-0-Autism-related_genes
Caption: 5 cancers including RHEBL1, PDE4B, ANKRD55, EPHB2, and GIMAP7. High expression of 146 genes (**Supplementary Table 1a**)  Click here for additional data file

Genes (6): SCN2A KATNAL2 SYNGAP1 TBR1 GRIN2B NLGN4X
Column: Table_1.DOCX-2-Autism-related_genes
Caption: 5 cancers including RHEBL1, PDE4B, ANKRD55, EPHB2, and GIMAP7. High expression of 146 genes (**Supplementary Table 1a**)  Click here for additional data file

Genes (18): HLA-DQB1 RERE CACNB2 GRIN2B GRIK2 DENND1B DGKH HTR2A CACNA1C SYNE1 HLA-DQA1 SYNGAP1 SCN2A KMT2A ZNF804A ARID1B TCF4 RCBTB2
Column: Table_1.DOCX-5-Gene_1
Caption: 5 cancers including RHEBL1, PDE4B, ANKRD55, EPHB2, and GIMAP7. High expression of 146 genes (**Supplementary Table 1a**)  Click here for additional data file

Genes (14): CHD8 HLA-B SCN2A ANK3 HLA-DQA1 VRK2 GRIN2B GRID2 CACNA1D EP300 DENND1A CACNA1C FNDC3A CACNA1I
Column: Table_1.DOCX-5-Gene_2
Caption: 5 cancers including RHEBL1, PDE4B, ANKRD55, EPHB2, and GIMAP7. High expression of 146 genes (**Supplementary Table 1a**)  Click here for additional data file

Genes (10): CACNA2D1 NRG1 CACNA1C TBR1 CACNB2 ANK2 GRIA1 DLGAP1 CACNA1I GRM8
Column: Table_1.DOCX-6-Gene_1
Caption: 5 cancers including RHEBL1, PDE4B, ANKRD55, EPHB2, and GIMAP7. High expression of 146 genes (**Supplementary Table 1a**)  Click here for additional data file

Genes (12): PAX6 LHX2 GRM3 ZNF804A CACNA2D1 GRIA1 GRIK2 CACNA1C DLGAP1 DRD2 NLGN4X CACNA1E
Column: Table_1.DOCX-6-Gene_2
Caption: 5 cancers including RHEBL1, PDE4B, ANKRD55, EPHB2, and GIMAP7. High expression of 146 genes (**Supplementary Table 1a**)  Click here for additional data file

Genes (10): HLA-DQA1 TBR1 HLA-DQB1 STAT1 GIMAP4 GRM8 DRD2 NR4A2 ATP1A3 GNAS
Column: Table_1.DOCX-7-Gene_1
Caption: 5 cancers including RHEBL1, PDE4B, ANKRD55, EPHB2, and GIMAP7. High expression of 146 genes (**Supplementary Table 1a**)  Click here for additional data file

Genes (10): GNAS ERBB2 HLA-B HLA-DQA1 GIMAP1 ABCB8 DRD2 LHX2 ADCY2 POU3F2
Column: Table_1.DOCX-7-Gene_2
Caption: 5 cancers including RHEBL1, PDE4B, ANKRD55, EPHB2, and GIMAP7. High expression of 146 genes (**Supplementary Table 1a**)  Click here for additional data file

Genes (31): NRG1 NLGN1 SYNE1 CACNA1C NR4A2 SHANK2 NEGR1 PTGFR GRIK2 MECP2 PC HDAC5 KMT2A RORA ZNF804A PAX6 DGKH DLGAP1 NLGN4X CHD8 GPD2 FADS2 RERE CACNA1E SYNE2 RCBTB2 GRIN2B GRID2 TCF4 DRD2 RBFOX1
Column: Table_1.DOCX-8-Gene_1
Caption: 5 cancers including RHEBL1, PDE4B, ANKRD55, EPHB2, and GIMAP7. High expression of 146 genes (**Supplementary Table 1a**)  Click here for additional data file

Genes (26): GRIA1 GRIK2 DLGAP1 CACNA1C ARID1B NLGN4X LDHB CELF4 ERBB2 HTR2A GRM5 HTT ELP4 MECP2 ANK3 FNDC3A GRID2 NLGN1 ACSL6 CHD8 SYNE1 DGKH FAIM2 LHX2 EP300 GRIN2B
Column: Table_1.DOCX-8-Gene_2
Caption: 5 cancers including RHEBL1, PDE4B, ANKRD55, EPHB2, and GIMAP7. High expression of 146 genes (**Supplementary Table 1a**)  Click here for additional data file

Genes (23): SLC7A1 ATP1A3 VRK2 TLL1 ABCB8 SP140 THBS2 GIMAP4 XRCC3 CRISPLD2 EPHB2 CACNA1C PFN2 PTPRD GNAS MLF1 DRD2 BCHE PREX1 HLA-B TENM2 PRTFDC1 LACTB
Column: Table_1.DOCX-9-Genes
Caption: 5 cancers including RHEBL1, PDE4B, ANKRD55, EPHB2, and GIMAP7. High expression of 146 genes (**Supplementary Table 1a**)  Click here for additional data file

Paper: PMC8273260
